Gene lists read by software from the paper's tables and supplementary files (Rummagene). Names were converted to human gene symbols, whatever the organism studied; row order is not kept.

Genes (623): AAMP AAR2 AASDHPPT ABAT ABCD3 ABCF2 ABI1 ACACA ACAD9 ACADM ACADSB ACAT1 ACOT7 ACOT9 ACP1 ACSL3 ACTA2 ACTB ACTR1A ACTR2 AFG3L2 AGK AGPS AHSA1 AIFM1 AIMP2 AKAP10 ALDH1B1 ALDH3A2 ALG1 ANXA2 ARAF ARCN1 ARF1 ARF4 ARL1 ARL8A ARL8B ARMCX3 ASNS ASS1 ATAD3A ATP1A1 ATP2A1 ATP2A2 ATP2B1 ATP5F1A ATP5F1B ATP5F1C ATP5PO ATXN10 BLVRA BOLA2 BSG C1QBP C6orf120 CACYBP CAD CAMK2A CAMK2D CAND1 CANX CAPN9 CAPZA1 CAPZA2 CCDC68 CCNA1 CCNA2 CCNB1 CCND2 CCND3 CCNE1 CCNE2 CCT2 CCT3 CCT4 CCT5 CCT6A CCT7 CCT8 CD2BP2 CDC42EP1 CDC45 CDIPT CDK1 CDK2 CDK4 CDK5 CDKN1A CEP350 CFL1 CHCHD3 CHTF18 CHTF8 CHUK CIAO2B CKAP4 CLPX CNP COMMD2 COPA COPB1 COPS3 COPS4 COPS5 COPS7B COPS8 COQ8A COX15 CPNE3 CPOX CPSF3 CPT1A CPVL CSE1L CTBP1 CTBP2 CTPS1 CTPS2 CTSB CUL4B DARS1 DARS2 DCTN2 DDB1 DDOST DDX17 DDX19A DDX39A DES DHCR7 DHRS7B DHX15 DIS3 DLD DNAJA1 DNAJA2 DNAJA3 DNAJB2 DNAJC11 DNAJC7 DNMT1 DPM1 DSCC1 DSTN DTL DYNC1H1 DYNC1I2 DYNC1LI1 ECHDC1 EEF1A1 EEF1G EEF2 EIF3F EIF4A1 EIF5A ELAC2 EMD ENO1 ENPP1 EPPK1 EPRS1 ERAL1 ERLIN1 ERLIN2 ESYT2 ETFB EXOSC6 FAF2 FAHD1 FAHD2A FARSA FARSB FAS FASN FECH FEN1 FIGNL1 FIS1 FKBP5 FKBP8 FLNA FLOT1 FN3KRP FXR1 G6PD GAA GALK1 GAPDH GART GATD3 GCLM GCN1 GFPT1 GLA GLO1 GMDS GMPPA GMPPB GMPS GNAI1 GNAI2 GNAI3 GNAS GNB1 GPD1L GPS1 GPX4 GPX8 GTF2B H1-1 H1-2 H2AC1 H3-4 HACD3 HACL2 HADHA HADHB HAT1 HDAC1 HDDC2 HDHD5 HLA-B HM13 HMCES HNRNPA2B1 HNRNPC HNRNPCL1 HNRNPF HNRNPH1 HNRNPK HNRNPM HNRNPU HPF1 HPRT1 HSD17B10 HSD17B11 HSD17B12 HSD17B4 HSDL1 HSDL2 HSP90AA1 HSP90AB1 HSP90B1 HSPA1A HSPA1L HSPA2 HSPA5 HSPA8 HSPA9 HSPB1 HSPD1 HUWE1 IARS1 ICMT IDH2 IDH3A IDH3G IFT27 IGF2BP1 IKBKB IKBKG ILF2 IMMT IMPA1 INA IPO8 IRAK1 IRS4 ITPA KHSRP KLHL36 KPNA4 LAGE3 LANCL1 LANCL2 LBR LDHA LDHB LIG1 LPCAT1 LRPPRC LRRC8E LSM12 LYPLAL1 MAD2L1 MAGED1 MAGED2 MAP2K2 MAP2K3 MAPK1 MAT2A MAVS MCCC1 MCCC2 MCM3 MCM4 MCM5 MCM7 MGAT2 MLEC MSH2 MSH6 MT-CO2 MTHFD1 MTHFD1L MTHFD2 NAMPT NDUFA10 NDUFAF4 NDUFS3 NDUFS7 NDUFS8 NEK6 NIPSNAP1 NME1 NMRAL1 NPEPPS NPM1 NTPCR NUDT10 NUDT4 NUP205 NUP214 NUP93 OAT OLFML1 ORC4 OSGEP OTUB1 PAICS PANK4 PARG PBDC1 PC PCBP1 PCBP2 PCCA PCCB PCLAF PCNA PDHA1 PDHB PDHX PELO PFDN2 PFN2 PGAM5 PGM3 PGP PGRMC1 PHB1 PHB2 PHGDH PIK3R3 PKM PLOD2 PLS1 PNKD POLD1 POLD2 POLD3 POLE POLE2 POLR2B PPA2 PPM1A PPM1F PPP2CA PPP2R2A PPP3CA PPP6C PPP6R3 PRDX1 PRDX2 PRDX3 PRDX6 PREB PRKAA1 PRKAB1 PRKAG1 PRKDC PRMT5 PRPS1 PRPS2 PRPSAP1 PSMA3 PSMA4 PSMA5 PSMA7 PSMB6 PSMC1 PSMC2 PSMC3 PSMC4 PSMC5 PSMC6 PSMD2 PSMD3 PSMD4 PSMD9 PTPN1 PTS PYCR3 QTRT2 RAB13 RAB1B RAB21 RAB32 RAB34 RAB5A RAB5C RABL3 RACK1 RAD1 RAD50 RAD51 RAE1 RAN RANBP1 RANGAP1 RAP1A RARS1 RARS2 RBBP4 RBM14 RCN2 RFC1 RFC2 RFC3 RFC4 RFC5 RHOT1 RHOT2 RNASEH2A RNASEH2C RNH1 RO60 RPL10 RPL10A RPL11 RPL12 RPL13 RPL14 RPL15 RPL18 RPL19 RPL21 RPL23 RPL24 RPL26L1 RPL27 RPL27A RPL28 RPL29 RPL3 RPL31 RPL34 RPL35 RPL4 RPL6 RPL7 RPL7A RPL8 RPLP0 RPN1 RPS11 RPS12 RPS13 RPS14 RPS15A RPS16 RPS18 RPS2 RPS20 RPS23 RPS24 RPS25 RPS27 RPS27L RPS3 RPS3A RPS4X RPS5 RPS8 RPS9 RRAS2 RRM2 RTCB RUNX2 RUVBL1 RUVBL2 SAE1 SAMHD1 SCAMP3 SCO1 SCO2 SDHA SEC22B SEC61A1 SERPINH1 SFXN1 SFXN2 SHMT1 SIVA1 SKIC2 SKP1 SLC14A1 SLC16A1 SLC1A5 SLC25A1 SLC25A10 SLC25A11 SLC25A12 SLC25A13 SLC25A21 SLC25A22 SLC25A3 SLC25A30 SLC25A4 SLC25A5 SLC25A6 SLC27A4 SLC3A2 SLC7A5 SMC2 SMC4 SNRNP200 SNRPB SNRPD3 SNX27 SPART SPNS1 SPRTN SPTLC1 SQSTM1 SRM SRPRB SRR SRSF3 SSBP1 SSR1 SSR3 SSR4 STK26 STOML2 STRAP STT3A STXBP4 SUCLA2 TARDBP TBC1D15 TBCB TBR1 TCP1 TECR THTPA TIMM17B TIMM23 TIMM23B TIMM50 TLK2 TM7SF2 TMCC3 TMCO1 TMEM165 TMEM33 TMEM97 TMPO TMTC3 TOMM22 TOMM40 TPP1 TRABD TRADD TRAP1 TRIP13 TSLIG3B TUBA1A TUBA1B TUBA1C TUBAL3 TUBB TUBB1 TUBB2A TUBB2B TUBB3 TUBB4A TUBB4B TUBB6 TUFM TXN UBA52 UBR4 UBXN1 UCK1 UCK2 UGDH UMPS UQCRC2 USP7 USP9X VAT1 VDAC1 VDAC2 VDAC3 VIM VPS29 VPS35 VPS4A WARS1 XPO1 XPOT YME1L1 YTHDF1 YTHDF2 YWHAB YWHAE YWHAG YWHAQ YWHAZ ZEB1 ZNF638
Column: NIHMS1517596-supplement-3.xlsx-Sheet1-Gene_Symbol
Caption: cell cycle (CDKN1A, CCNE1, CCNA2, CDK1, and CDK5), and chromatin organization (CHTF18) (Figure S1D; **Table S2**)

Genes (40): ATP5MG BANF1 BAZ1B CDK2 DNMT1 ETFA GAR1 H2AC6 H2AX HMCES HYOU1 LIN54 MDC1 MKI67 NUMA1 OAT PARG PCLAF PCNA POLR2A PRIM2 RBM8A RBMX RFC1 RFC2 RFC3 RFC4 RFC5 RIF1 RNASEH2A RNASEH2B SAFB SAP18 SEMA3B SRSF2 STEEP1 THOC6 TOP2A TOP2B TPX2
Column: NIHMS1517596-supplement-2.xlsx-HCIP-Unnamed_3
Caption: TOP2A, LIG1, PRIM2, RNA-SEH2A/B, and CDK2, were also identified (Figures 1F, S1B, and S1C; **Table S1**)

Genes (1967): A2M A2ML1 AAMP AAR2 AARS2 AASDHPPT AASS ABCA5 ABCB7 ABCC11 ABCD3 ABCE1 ABCF1 ABCF2 ABHD12 ABLIM3 ABR ACAA1 ACAA2 ACACA ACACB ACAD10 ACAD9 ACADM ACAT1 ACAT2 ACBD3 ACOT7 ACOT8 ACOT9 ACP1 ACSL1 ACSL3 ACSL4 ACSL5 ACSM6 ACSS3 ACTB ACTBL2 ACTC1 ACTG2 ACTN4 ACTR1B ACTR2 ACTR3 ADAM2 ADAM33 ADAM9 ADAMTS8 ADAMTS9 ADAMTSL3 ADAR ADCK2 ADCY10 ADGB ADGRL3 ADGRV1 ADH5 ADRA2A ADRM1 ADSL AFG3L2 AGAP3 AGBL3 AGK AGPS AGRN AHCY AHCYL1 AHSA1 AIFM1 AIFM2 AIMP1 AIMP2 AIP AK4 AK6 AKAP10 AKAP11 AKAP9 AKIP1 AKR7L ALDH18A1 ALDH1A2 ALDH1B1 ALDH2 ALDH3A2 ALDH6A1 ALDH7A1 ALDH9A1 ALG1 ALKBH8 ALMS1 ALOX12B ALOX15B ALS2 ALYREF AMOTL1 AMT AMY1A ANGPT4 ANGPTL7 ANK3 ANO9 ANXA1 ANXA2 ANXA4 AP1G1 AP2A2 AP2B1 AP3D1 APBB1 APEX2 API5 APMAP APOD APOL2 APOOL APRT AQP7 ARAF ARCN1 ARF3 ARF4 ARF5 ARF6 ARFGEF2 ARG1 ARHGAP15 ARHGAP20 ARHGAP23 ARHGAP30 ARHGAP31 ARHGEF12 ARHGEF19 ARHGEF40 ARL1 ARL3 ARL5B ARL8A ARL8B ARMC6 ARMC9 ARMCX3 ARPC2 ARPC3 ARPC4 ARPC5 ASAP2 ASB15 ASB6 ASCC3 ASNS ASS1 ATAD1 ATAD3A ATM ATOSA ATP1A1 ATP1B3 ATP2A1 ATP2A2 ATP2B3 ATP2C1 ATP5F1A ATP5F1B ATP5F1C ATP5MF ATP5MK ATP5PB ATP5PO ATP6AP1 ATP6V1A ATP6V1H ATR ATXN10 ATXN7L2 AUP1 AURKB AZGP1 B2M B4GALT7 BABAM2 BAG2 BAG6 BAIAP2L1 BANF1 BAZ2A BAZ2B BBC3 BBS12 BBS9 BCCIP BCL2L14 BCORL1 BICRA BLM BLMH BLTP3A BLVRA BOLA2 BPIFA1 BPIFB1 BRAP BRPF3 BSG BTBD19 BTN1A1 BUB3 BZW2 C17orf75 C1QBP C3 C3orf62 C9 CABP7 CACYBP CAD CALML3 CALML5 CAMK2A CAMK2D CAMSAP2 CAND1 CAND2 CANT1 CANX CAPZA1 CAPZA2 CAPZB CARD10 CARMIL1 CARS1 CASP12 CASP14 CASS4 CAT CBLB CBR1 CBR3 CBS CBX3 CCAR2 CCDC14 CCDC146 CCDC175 CCDC184 CCDC47 CCDC54 CCDC77 CCDC85A CCDC88A CCDC93 CCNA2 CCNB1 CCND2 CCND3 CCNE1 CCNE2 CCSER1 CCT2 CCT3 CCT4 CCT5 CCT6A CCT6B CCT7 CCT8 CD2BP2 CD84 CDC123 CDC20 CDC37 CDC42BPA CDC42EP1 CDC5L CDH17 CDIPT CDK1 CDK12 CDK16 CDK2 CDK4 CDK5 CDKAL1 CDKL1 CDKN1A CDKN2A CDSN CDT1 CEACAM8 CEBPD CELA2A CENPE CENPM CEP128 CEP131 CEP152 CEP290 CEP85L CEPT1 CFAP298 CFAP95 CFL1 CGAS CGN CHAD CHAF1A CHAF1B CHCHD3 CHCHD5 CHD5 CHD6 CHP1 CHPF CHRAC1 CHTF18 CHTF8 CHUK CHURC1 CIAO1 CIAO2B CIMIP2B CISD1 CISD2 CKAP4 CKB CLCN4 CLCN7 CLEC12A CLEC12B CLEC1B CLIC2 CLIP1 CLNS1A CLPX CLTC CMAS CMC1 CMYA5 CNDP2 CNGA3 CNP CNTNAP4 CNTRL COG7 COL1A1 COL1A2 COL6A3 COMMD2 COMT COPA COPB1 COPE COPG1 COPG2 COPS2 COPS3 COPS4 COPZ1 COQ8A CORO7 COX6C COXFA4 CPA2 CPNE1 CPNE3 CPOX CPS1 CPSF1 CPSF3 CPT1A CPT1C CPVL CR1 CRKL CROT CRY2 CSE1L CSK CSMD1 CSNK2A1 CSRNP1 CSRP2 CST4 CSTA CSTB CTBP1 CTBP2 CTNNA3 CTNND1 CTPS1 CTPS2 CTSA CTSD CUBN CUL5 CUTA CWC15 CYB5R1 CYC1 CYFIP1 CYP3A4 CYP4F22 CYRIA CYRIB DAAM1 DAPK2 DARS1 DARS2 DBF4B DBN1 DCAF7 DCAKD DCD DCK DCTN1 DCTN2 DCXR DDB1 DDOST DDX1 DDX10 DDX17 DDX19A DDX20 DDX21 DDX31 DDX39A DDX39B DDX3X DDX3Y DDX5 DDX54 DDX6 DECR1 DEK DENND5B DERA DGKE DGKI DGKZ DHCR7 DHRS4 DHRS7B DHX15 DHX30 DHX38 DHX9 DIPK1B DIRAS2 DIS3 DLAT DLD DLGAP5 DLK1 DLL1 DMBT1 DMD DMGDH DMXL1 DNAH1 DNAH2 DNAH6 DNAH8 DNAH9 DNAJA1 DNAJA2 DNAJB1 DNAJB2 DNAJB4 DNAJB6 DNAJC11 DNAJC7 DNAJC9 DNASE2B DNHD1 DNM1 DNM2 DNMT1 DOCK7 DPEP2 DPF1 DPM1 DPYSL2 DPYSL5 DR1 DRC10 DRC4 DRG2 DROSHA DSC3 DSCC1 DSG1 DSG3 DSP DSTN DTL DUSP15 DUSP3 DYNC1H1 DYNC1LI1 DZIP3 EARS2 ECI2 ECT2 EEF1A1 EEF1A2 EEF1B2 EEF1D EEF1E1 EEF1G EEF2 EEPD1 EFTUD2 EGFL7 EHD1 EHD4 EIF1 EIF2D EIF2S3 EIF3F EIF3I EIF4A1 EIF4A3 EIF4ENIF1 EIF4G1 EIF5A2 EIF6 ELAVL1 ELAVL2 ELF5 ELP1 EMC1 EMC8 EMD ENO1 ENPP1 ENTPD4 EPRS1 ERAL1 ERH ERLIN2 ERP44 ESRP2 ESYT1 ESYT2 ETFA ETFB EVPL EXOSC3 EXOSC4 EYA2 FABP3 FABP5 FAF2 FAHD1 FAHD2A FAHD2B FAM162A FAM186B FAM187A FAM81A FAM91A1 FANCI FAR1 FAR2 FARSA FARSB FAS FASN FASTKD2 FASTKD4 FASTKD5 FBN2 FBXL12 FBXO21 FBXW11 FDPS FDXR FEN1 FFAR3 FGD6 FGFR1 FGFR4 FH FHOD1 FKBP5 FKBP7 FKBP8 FLNA FLNB FLNC FLVCR1 FN3KRP FNDC3A FOCAD FOLR3 FOXC1 FOXI2 FOXK2 FOXRED2 FPR2 FREY1 FRMD4B FSIP2 FUBP3 FYB1 G3BP1 G6PD GAA GABRG1 GALK1 GALNS GALNT12 GANAB GANC GAPDH GAPDHS GAREM1 GART GASK1B GATD1 GATD3 GBF1 GBP7 GCAT GCDH GCN1 GDA GDPD3 GEMIN2 GEMIN7 GET3 GET4 GFM1 GFM2 GGH GGT7 GLA GLB1 GLG1 GLIPR2 GLMN GLO1 GLRX3 GLT8D1 GLUD1 GMDS GMPPA GMPPB GMPS GNA11 GNA13 GNAI1 GNAI2 GNAI3 GNAT1 GNB1 GNB2 GNB3 GNE GNL2 GNPDA1 GNPDA2 GOLGA4 GOLGA6L1 GOLGA8B GOLGB1 GPC1 GPD2 GPI GPKOW GPN3 GPRC6A GPX4 GPX8 GRHPR GRIA2 GRK4 GSDMA GSE1 GSTO1 GSTP1 GTF2B GTF3C5 GUCA1A GXYLT1 GYG1 H1-2 H1-4 H1-6 H2AC12 H2AZ1 H2BC1 H2BC11 H2BC12 H3-5 H3C1 H4C1 HACL2 HAL HAT1 HAX1 HBA1 HBB HBD HBE1 HDAC1 HDDC2 HDGFL2 HDHD5 HEATR1 HEATR3 HECTD1 HERC1 HERC2 HIGD1A HINT1 HINT3 HIPK2 HIRIP3 HIVEP2 HIVEP3 HLA-A HLA-B HLA-C HLTF HM13 HMCES HMGCL HMOX2 HMSD HNRNPA1 HNRNPA1L2 HNRNPA2B1 HNRNPA3 HNRNPAB HNRNPC HNRNPCL2 HNRNPD HNRNPF HNRNPH1 HNRNPH3 HNRNPK HNRNPL HNRNPM HNRNPR HNRNPU HOOK3 HOXB5 HPRT1 HPS3 HRH3 HSD17B10 HSD17B11 HSD17B12 HSD17B7 HSDL1 HSDL2 HSP90AA1 HSP90AB1 HSP90B1 HSPA14 HSPA1A HSPA2 HSPA4 HSPA4L HSPA5 HSPA8 HSPA9 HSPB1 HSPD1 HSPH1 HUNK HUWE1 HYDIN IARS2 IBA57 IDE IDH1 IDH2 IDH3B IDH3G IDI1 IFT122 IFT27 IGF1R IGF2BP1 IGF2BP3 IGF2R IKBKB IKBKG IL3RA IL6 IL6R ILF2 ILF3 ILK ILKAP IMMT IMPA1 IMPDH2 INF2 INHA INPP4A INTS1 INTS11 INTS13 INTS7 IPO4 IPO5 IPO7 IPO8 IPO9 IQCJ IQGAP1 IQSEC1 IRAG2 IRAK1 IRS4 ITGA10 ITGAE ITGB6 ITPA JPH3 JUP KCNAB3 KCNC4 KCNT2 KDM1B KDM5A KDM8 KHSRP KIAA1586 KIF17 KIF2B KIF3C KIF5C KIR2DS3 KLHDC7B KLHL33 KLHL36 KLRF2 KMT2A KMT2C KMT2D KNTC1 KPLCE KPNA2 KPNA3 KPNB1 KRTAP4-2 LACRT LACTBL1 LAGE3 LAMA1 LAMA2 LAMB2 LAMP2 LAMTOR1 LAMTOR3 LAMTOR4 LANCL1 LAP3 LAS1L LCLAT1 LCN1 LCP1 LDAH LDHA LDHB LDHC LDLRAD2 LEKR1 LGALS1 LGALS7 LIG1 LIG3 LMNA LMNB1 LONP1 LONRF1 LPCAT1 LPGAT1 LPL LPO LRP1 LRP1B LRPAP1 LRPPRC LRRC47 LRRC59 LRRC8D LRRC8E LRRIQ4 LRRTM2 LRTM3 LSM10 LSM12 LSM4 LTA4H LTBR LTF LTN1 LVRN LYPLA2 LYPLAL1 LYST LYZ MACF1 MAD2L1 MADD MAGOHB MALRD1 MAP1B MAP2K2 MAP2K3 MAP2K6 MAP4 MAP7D3 MAPK1 MAPK14 MAPK15 MAPK3 MAST3 MAST4 MAT2A MAT2B MATR3 MAVS MBNL1 MCAT MCC MCCC1 MCCC2 MCM2 MCM3 MCM4 MCM5 MCM6 MCM7 MCU MDC1 MDH2 ME1 MEAK7 MED12L MEF2D MEGF10 MEGF8 METTL2B METTL9 MFGE8 MFSD12 MGAT2 MGST3 MICAL2 MIEF1 MIER3 MIF MIMS1 MLEC MLKL MLX MMS19 MMUT MOCS1 MOGS MORC3 MORF4L1 MPC1 MPDU1 MPDZ MPG MPP1 MRC1 MRE11 MRI1 MROH2A MRPL14 MRPL17 MRPS31 MSH2 MSH3 MSH4 MSH6 MT-CO2 MTA3 MTCH1 MTCH2 MTHFD1 MTHFD1L MTHFD2 MTMR6 MTOR MTPAP MTR MUC6 MUCL1 MUL1 MYBBP1A MYCN MYEF2 MYH10 MYH11 MYH9 MYL12A MYL6 MYO10 MYO15A MYO3A MYO7B MYPN NACA NAGK NALCN NAMPT NAP1L1 NASP NAT1 NBEAL1 NBN NCCRP1 NCDN NCKAP5L NCLN NCOA1 NDST4 NDUFA10 NDUFA11 NDUFA5 NDUFA6 NDUFA8 NDUFA9 NDUFAF2 NDUFAF3 NDUFAF4 NDUFB10 NDUFB4 NDUFS1 NDUFS2 NDUFS7 NDUFV2 NEK7 NELL2 NEU1 NEURL4 NEUROG2 NFE2 NFS1 NFYC NIBAN1 NIPA1 NIPSNAP1 NIPSNAP2 NIT1 NKIRAS1 NKIRAS2 NLE1 NLRP1 NLRP4 NME1 NME2 NME3 NME6 NMRAL1 NOL11 NONO NOP2 NOP56 NOS1 NOSIP NOTCH1 NOTCH2 NPEPPS NPLOC4 NPM1 NPRL2 NPTN NR2E1 NR3C1 NRAS NRSN2 NRXN1 NSDHL NSF NSFL1C NSUN2 NT5C3A NTPCR NUBP2 NUCLEOLIN NUDC NUDCD2 NUDT1 NUDT10 NUDT11 NUDT21 NUMBL NUP155 NUP205 NUP210L NUP50 NUP54 NUP93 NUTM2G NYNRIN OAT OBSCN OCLN OCRL OGDH OLA1 OLFM4 OLFML2B OPA3 OR13F1 OR4K15 OR52B6 OR8D4 OSBP OSGEP OTUB1 OTULIN OXA1L OXSM OXSR1 OXTR PABPC1 PABPC3 PAF1 PAFAH1B3 PAICS PALD1 PARG PARK7 PARP1 PARP15 PARP4 PARS2 PBDC1 PBX1 PC PCBP1 PCBP2 PCCA PCCB PCDH11Y PCDHB12 PCDHB4 PCDHGB2 PCDHGC4 PCID2 PCK2 PCLAF PCMT1 PCNA PCNT PCNX2 PCSK5 PDCD2L PDCD5 PDCD6IP PDCL PDE4A PDE4DIP PDE6B PDHA1 PDHB PDHX PDIA3 PDIA5 PDIA6 PDK3 PDP1 PDXP PELO PEPD PFAS PFDN2 PFKL PFKM PFN2 PGAM2 PGD PGM2 PGM3 PGP PGRMC1 PGRMC2 PHB1 PHB2 PHGDH PHLDA2 PHLDA3 PIK3CA PIP PIPOX PIWIL3 PIWIL4 PKD1 PKM PKP1 PLAA PLCB2 PLCH2 PLCXD2 PLEC PLEKHA1 PLEKHA7 PLEKHH1 PLOD1 PLOD2 PLOD3 PLS1 PLXNA2 PMM2 PNKD PNRC1 POF1B POLD1 POLD2 POLD3 POLD4 POLDIP3 POLE POLE2 POLE3 POLR1A POLR1C POLR2B POLR2D POLR2H POLR2L POLR3A POLR3H POMGNT1 PON2 POP1 POTEE PP2D1 PPA2 PPAT PPIA PPL PPM1A PPM1F PPM1G PPP1CA PPP1CC PPP1R21 PPP1R35 PPP2CB PPP2R1A PPP2R2A PPP3CA PRAF2 PRAMEF14 PRAMEF26 PRDX1 PRDX2 PRDX3 PRDX5 PRDX6 PREX1 PRKAA1 PRKAA2 PRKAB1 PRKAG1 PRKCA PRKCI PRKDC PRMT2IP PRMT5 PROCR PROS1 PROX2 PRPF19 PRPF40A PRPF8 PRPS1 PRPS1L1 PRPS2 PRPSAP1 PRPSAP2 PRRT4 PRSS3 PRSS41 PSD3 PSMA2 PSMA3 PSMA4 PSMA5 PSMA6 PSMA7 PSMB1 PSMB3 PSMB4 PSMB5 PSMB6 PSMC1 PSMC2 PSMC3 PSMC4 PSMC5 PSMC6 PSMD1 PSMD11 PSMD12 PSMD13 PSMD14 PSMD2 PSMD3 PSMD4 PSMD7 PSMD8 PTAR1 PTBP1 PTGES2 PTGR3 PTOV1 PTPMT1 PTPN1 PTPN12 PTPN13 PTPN5 PTPRR PTRH2 PURA PWWP2B PXMP4 PYCR1 PYCR2 PYCR3 PYGB PYGL PZP QKI QSOX1 QTRT2 RAB10 RAB13 RAB14 RAB18 RAB1A RAB1B RAB21 RAB29 RAB2A RAB31 RAB34 RAB35 RAB3B RAB42 RAB5A RAB5B RAB5C RAB6A RAB7A RAB8A RAB9A RABGGTA RABIF RABL3 RAC1 RAC3 RACK1 RAD21 RAD50 RAD51 RAD51B RAD51C RAE1 RAI14 RALA RALY RAMP1 RAN RANBP1 RANBP17 RANGAP1 RAP1B RAP2A RAP2C RAPGEF3 RARS1 RARS2 RASAL2 RASD2 RASGRF2 RB1CC1 RBBP4 RBBP7 RBL2 RBM14 RBM15 RBM22 RBM26 RBM28 RBM33 RBM39 RBM6 RBMX RBMXL1 RBP3 RCC1 RCC2 RD3L RDH13 RDH14 RECQL RELT REXO4 RFC1 RFC2 RFC3 RFC4 RFC5 RFX1 RGS18 RGS6 RHBDD2 RHEB RHOG RHOT1 RHOT2 RIC8A RIMBP3 RIMS1 RIMS2 RIOK3 RLIG1 RMI2 RNASE11 RNASEH2A RNASEH2B RNASEH2C RNASEL RNF123 RNF148 RNH1 RNLS RO60 RP1 RP2 RPA1 RPA2 RPA3 RPL10 RPL10A RPL11 RPL12 RPL13 RPL14 RPL15 RPL17 RPL18 RPL21 RPL22 RPL23 RPL23A RPL24 RPL26 RPL27 RPL27A RPL28 RPL29 RPL3 RPL31 RPL32 RPL34 RPL35 RPL35A RPL36 RPL38 RPL4 RPL5 RPL6 RPL7 RPL7A RPL8 RPL9 RPLP0 RPLP1 RPLP2 RPN1 RPN2 RPP30 RPS10 RPS11 RPS12 RPS13 RPS14 RPS15A RPS16 RPS17 RPS18 RPS19 RPS2 RPS20 RPS23 RPS24 RPS25 RPS26 RPS27 RPS28 RPS29 RPS3 RPS3A RPS4X RPS5 RPS6 RPS7 RPS8 RPS9 RPSA RPTOR RRAGA RRAGC RRAS2 RRBP1 RTCA RTCB RTEL1 RTKN2 RTL9 RTRAF RUBCN RUFY1 RUNDC1 RUVBL1 RUVBL2 RWDD1 RYR3 S100A7 S100A8 S100A9 SACK1B SACM1L SACS SAE1 SALL2 SAMHD1 SAMM50 SAR1A SARS2 SCAMP3 SCAMP4 SCG2 SCML2 SCN10A SCO1 SCO2 SDE2 SDHA SDHB SEC11A SEC22B SEC23A SEC24C SEC61A1 SEC61B SEC63 SELENBP1 SEMA4C SEPTIN11 SERBP1 SERPINA12 SERPINB12 SERPINB3 SERPINB6 SERPINB8 SERPINH1 SETX SF3A1 SF3B3 SF3B6 SFPQ SFXN1 SFXN2 SFXN4 SGMS1 SGO2 SH3PXD2B SHMT1 SHMT2 SHROOM3 SIAE SIPA1L3 SIRPB1 SIRT1 SIRT6 SIVA1 SKA3 SKP2 SLC12A5 SLC1A5 SLC22A11 SLC22A2 SLC25A1 SLC25A10 SLC25A11 SLC25A12 SLC25A13 SLC25A15 SLC25A18 SLC25A19 SLC25A20 SLC25A21 SLC25A24 SLC25A25 SLC25A3 SLC25A32 SLC25A36 SLC25A39 SLC25A4 SLC25A5 SLC25A6 SLC26A7 SLC27A4 SLC2A1 SLC35B1 SLC35E1 SLC35F2 SLC37A2 SLC38A10 SLC3A2 SLC44A4 SLC45A2 SLC4A4 SLC4A9 SLC6A1 SLC6A9 SLC8A1 SLC9B2 SLCO2B1 SLIRP SLMAP SMAD1 SMAD3 SMARCAD1 SMARCE1 SMC1A SMC3 SMG1 SMPDL3B SNORC SNPH SNRK SNRNP200 SNRPA SNRPB SNRPD3 SNRPE SNRPF SNU13 SNX13 SNX2 SNX27 SNX6 SNX8 SOX8 SP110 SPART SPATA2L SPATA31A6 SPCS3 SPIRE2 SPMIP7 SPRTN SPTLC1 SRFBP1 SRM SRP54 SRP9 SRPRA SRPRB SRPX SRR SRSF2 SRSF3 SSR1 SSR3 SSR4 SSX5 STAB2 STAC2 STARD5 STARD8 STAT1 STAU1 STEAP3 STIM1 STIM2 STIP1 STK26 STK32C STK36 STK39 STOM STOML2 STRAP STT3A STUB1 STX16 STX17 SUCLA2 SULT1A1 SUMO2 SUPT4H1 SVOP SYCP1 SYCP2 SYNCRIP SYNE2 SYPL1 SYT3 SZT2 TAF1 TAGLN2 TARDBP TARS2 TBC1D30 TBC1D8B TBCA TBCB TBCD TBL2 TBP TCAF1 TCEANC TCFL5 TCP1 TDRD12 TDRKH TEC TECR TENM2 TENM3 TES TET1 TEX10 TFAP2A TFB1M TFEB TFRC TGM1 TGM2 TGM3 THADA THAP11 THOC3 THOC5 THTPA THUMPD3 TIAL1 TIAM1 TIGAR TIMM17B TIMM23 TIMM44 TIMM50 TIMMDC1 TLK1 TLK2 TM2D3 TM7SF2 TMCC1 TMCC3 TMCO1 TMED1 TMED10 TMEM11 TMEM126A TMEM177 TMEM219 TMEM223 TMEM263 TMEM265 TMEM33 TMEM70 TMEM94 TMEM97 TMLHE TMPO TMT1A TMTC3 TMX3 TNFRSF18 TNIP2 TNPO2 TNRC6B TNS1 TOMM20 TOMM22 TOMM40 TOP3B TOPAZ1 TOR1AIP1 TP53BP1 TPD52 TPI1 TPP1 TPSAB1 TPX2 TRABD TRADD TRAF4 TRAP1 TRAPPC12 TRAPPC3 TRAPPC4 TRAPPC5 TRIM11 TRIM28 TRIM39 TRIM56 TRIM72 TRIO TRIP13 TRIR TRMT112 TRMT61B TRPA1 TSPAN6 TSPYL6 TSSK1B TST TTBK1 TTC21A TTC4 TTC5 TTC7B TTN TUBA1C TUBA4A TUBAL3 TUBB TUBB2A TUBB2B TUBB3 TUBB4A TUBB4B TUBB6 TUBG1 TUFM TWF2 TXN TXNDC5 TXNDC9 TXNL4A UAP1 UBA1 UBA2 UBAC2 UBC UBE2D3 UBE2J1 UBE2L3 UBE2M UBE2S UBE2V1 UBE3C UBXN1 UFM1 UGDH UGGT1 UGT3A2 ULBP3 ULK4 UMPS UNC45A UNC79 UPK3BL1 UQCC2 UQCC5 UQCRC1 UQCRC2 UQCRFS1 USP13 USP17L13 USP17L3 USP48 USP7 USP9X VAPB VAT1 VCP VDAC1 VDAC2 VDAC3 VIM VN1R5 VPS11 VPS13C VPS13D VPS26A VPS26B VPS35 VPS4A VPS4B VRK1 VSIG8 VTA1 VWA3B WARS1 WBP2 WDR1 WDR62 WDR70 WDR72 WNK2 WNT4 WRNIP1 XDH XPNPEP1 XPO1 XPO5 XPOT XRCC3 XRCC5 XRCC6 YBX1 YIF1A YIPF5 YME1L1 YPEL3 YTHDF2 YWHAB YWHAE YWHAG YWHAH YWHAQ YWHAZ ZBTB41 ZC3H4 ZC3HAV1L ZDHHC9 ZFAND1 ZFAT ZFP57 ZFP91 ZFYVE9 ZG16B ZMYM6 ZNF106 ZNF189 ZNF224 ZNF404 ZNF428 ZNF483 ZNF572 ZNF695 ZNF701 ZNF721 ZNF77 ZNF770 ZNF789 ZNF791 ZNF836 ZNF875 ZNG1B ZNG1F ZPR1 ZSCAN5A ZW10
Column: NIHMS1517596-supplement-7.xlsx-List_used_for_overlap-BioID
Caption: showed significant overlap with iPOND data from two different groups (Figures S2G and S2H; **Table S6**)

Genes (283): ABL1 ACOT1 AICDA AIRE AKR7A2 ALDOA ANK3 ANXA2 APC APEX1 APEX2 ARHGDIA ASB8 ATAD5 ATF2 B4GALT7 BABAM1 BAZ1B BLTP3A BRCA1 BRCA2 CA2 CALR CALU CBX1 CCAR1 CCL2 CCNA2 CCNB1 CCND1 CCND3 CCNE1 CCNE2 CCNO CDC20 CDC25C CDC27 CDC45 CDC6 CDC73 CDK2 CDK4 CDK5 CDKN1A CDKN1C CDKN2A CDT1 CHAF1A CHAF1B CHEK1 CHFR CHTF18 CLSPN CREBBP CUL1 CUL2 CUL3 CUL4A CUL4B CUL5 CUL7 CYFIP1 CYLD DCLRE1A DCTPP1 DDB1 DDX11 DHX15 DHX9 DMAP1 DNMT1 DNTT DSN1 DTL E2F3 EEA1 EEF1A1 EGFR ELMO3 ELP3 ENO1 EP300 ERCC5 ERCC6 ERCC8 ERRFI1 EWSR1 EXO1 FAM13A FAN1 FANCA FANCD2 FANCE FANCL FANCM FBH1 FBXO6 FEN1 FIBP FN1 FOXO3 FUS G3BP1 GADD45A GADD45G GAPDH GCK GNPDA1 GOLGA1 GPI H2AZ2 H3C14 H3C6 HDAC1 HDAC5 HDAC6 HERC4 HEXA HK1 HLTF HSP90B1 HUS1 HUWE1 ING1 ING2 ITCH KAT5 KCTD10 KCTD13 KDM5C KIN KMT5A KRT7 L3MBTL1 LAMP2 LDHA LMNA MAGED1 MAPK15 MBD1 MCL1 MCM4 MCM7 MDH2 MDM2 MGMT MLH1 MME MRPL4 MRPS25 MSH2 MSH3 MSH6 MUTYH MYBBP1A NACA2 NHSL3 NOS1AP NSD2 NTRK1 OBSCN OBSL1 OTUB1 P4HB PABPN1 PACSIN3 PARP1 PARP10 PARPBP PCLAF PCNA PDCD10 PDS5B PFKM PGAM1 PGK1 PIDD1 PKLR PLAA PMS2 POLA1 POLB POLD1 POLD2 POLD3 POLD4 POLDIP2 POLE POLH POLK POLL POLN POLR2A POM121C PPIA PPIB PPME1 PPP1CC PRDX3 PRDX6 PRKDC PRKN PTMA PUS1 RAD18 RAD21 RAD23A RAD51 RAD9A RBBP6 RBBP8 RBM7 RECQL5 RFC1 RFC2 RFC3 RFC4 RFC5 RNF20 RNF8 RPA1 RPA2 RPA3 RPS6KB2 RPSA RUVBL2 RYK SEC22A SENP8 SETDB1 SETMAR SGTA SHPRH SIVA1 SKI SLC27A4 SLX4 SMARCAD1 SNU13 SPAG1 SPRTN STK39 SUMO1 TDG TFAP4 TIMELESS TIRAP TMEM218 TNFAIP1 TOP1 TP53 TPI1 TRAIP TRIM25 U2AF2 UBE2A UBE2B UBE2D3 UBE2I UHRF1 UHRF2 UNG USP1 USP10 USP18 USP2 USP39 USP4 USP5 UTY WARS1 WDR4 WDR48 WRN WRNIP1 WWP2 XPNPEP1 XRCC1 XRCC5 XRCC6 YBX1 ZBTB1 ZRANB3
Column: NIHMS1517596-supplement-7.xlsx-List_used_for_overlap-BioGrid
Caption: showed significant overlap with iPOND data from two different groups (Figures S2G and S2H; **Table S6**)

Genes (1030): AARS1 AARS2 AASDHPPT ABCA12 ABCE1 ABCF2 ABHD10 ACAA2 ACACA ACACB ACAD9 ACADM ACAT1 ACAT2 ACIN1 ACLY ACO2 ACOT9 ACP1 ACTBL2 ACTN1 ACTR2 ADISSP ADNP ADRM1 ADSL ADSS2 AFDN AGL AHCY AHNAK AHSA1 AIFM1 AIMP1 AK2 AK4 AKR1A1 AKR1B1 ALDH18A1 ALDH1B1 ALDH1L2 ALDH2 ALDH5A1 ALDH7A1 ALDH9A1 ALDOA ALDOC ALYREF AMOT ANP32B ANP32E ANXA1 AP1B1 AP2B1 AP3D1 APEX1 API5 ARCN1 ARFGAP1 ARG1 ARHGDIA ARPC3 ASAP1 ASNS ATAD2 ATAD5 ATIC ATP2A2 ATP5F1A ATP5F1B ATP5F1C ATP5PB ATP5PD ATP5PO ATP6V1A ATPAF1 ATXN10 ATXN2L AZGP1 BAG3 BANF1 BAZ1A BAZ1B BCAS2 BCCIP BCKDHA BCKDHB BCKDK BCLAF1 BFSP2 BLMH BMS1 BNC2 BOLA2 BRD10 BRD4 BRWD1 BUB3 BZW1 C1QBP C1orf35 CACYBP CAD CALD1 CALML5 CAND1 CANX CAP1 CAPRIN1 CASP14 CBX1 CBX3 CBX5 CCAR1 CCDC150 CCT2 CCT3 CCT4 CCT5 CCT6A CCT7 CCT8 CDC37 CDC5L CDC73 CDCA7 CDCA7L CDK1 CDK5RAP3 CDSN CENATAC CENPC CENPV CFL1 CHAF1A CHAF1B CHCHD3 CHD4 CHMP4B CHN2 CHORDC1 CHRAC1 CHTF18 CHTOP CKAP5 CKB CLDN8 CLIC4 CLTC CMAS CNBP CNN3 COIL COPA COPB1 COPB2 COPE COPS3 COQ6 CORO1C CORO7 COX4I1 COX5A COX5B CPNE3 CPSF6 CPSF7 CS CSDE1 CSE1L CSNK1A1 CSTA CTNNA1 CTPS1 CTTN CUL3 CUL4B CYP2J2 CYP51A1 DAP3 DARS2 DBNL DCD DCTN2 DCTN5 DDB1 DDX1 DDX17 DDX21 DDX24 DDX46 DDX5 DDX54 DDX56 DDX6 DECR1 DEK DHX15 DHX16 DHX30 DHX36 DHX9 DIS3 DKC1 DLAT DLD DLST DMD DNAAF5 DNAJA1 DNAJA2 DNAJA3 DNAJB1 DNAJC7 DNAJC8 DNM2 DNMT1 DNMT3A DNTTIP2 DOCK11 DPYSL5 DRG1 DSC1 DSG1 DSP DTD1 DUSP3 DYNC1H1 EARS2 EBNA1BP2 ECH1 ECHS1 ECI1 ECI2 EDF1 EEA1 EEF1B2 EEF1D EEF1E1 EEF1G EEF2 EFTUD2 EHMT1 EHMT2 EIF2S1 EIF2S2 EIF3A EIF3B EIF3D EIF3E EIF3F EIF3G EIF3H EIF3I EIF3M EIF4A1 EIF4A3 EIF4B EIF4G1 EIF4G2 EIF4H EIF5 EIF5B EIF6 ELAC2 ELAVL1 EMD ENAH ENO1 EPRS1 ERAL1 ERH ESD ETF1 ETFA ETFB EWSR1 EXO1 EXOSC9 EZH2 EZR FABP5 FAF2 FANCD2 FANCI FARSA FARSB FASN FASTKD2 FASTKD4 FEN1 FH FHL1 FKBP3 FKBP4 FLII FLNA FLNB FSCN1 FTSJ3 FUBP1 FUBP3 FUS G3BP1 GAPDH GART GATAD2A GATAD2B GATD3 GCLM GCN1 GDI2 GFM1 GFM2 GIGYF2 GINS3 GINS4 GLMN GLO1 GLRX3 GLS GLUL GMPS GNL3 GOT2 GPI GRHPR GRPEL1 GRPEL2 GRSF1 GSTK1 GSTP1 GTF2I GTPBP4 H1-0 H1-10 H1-2 H1-3 H1-4 H2AC21 H3-7 H3C1 H3C15 H4C1 HADH HADHA HADHB HAS1 HAT1 HCFC1 HDGF HDGFL2 HDHD5 HDLBP HEATR3 HEATR6 HELLS HELQ HIBCH HINT1 HINT2 HMGA1 HMGA2 HMGB2 HMGB3 HMGN1 HMGN2 HMGN4 HMGN5 HNRNPA0 HNRNPA2B1 HNRNPA3 HNRNPAB HNRNPD HNRNPDL HNRNPF HNRNPH1 HNRNPH2 HNRNPH3 HNRNPK HNRNPL HNRNPM HNRNPR HNRNPU HOXA9 HOXB9 HP1BP3 HPRT1 HSD17B10 HSD17B4 HSDL2 HSP90AA1 HSP90AB1 HSP90B1 HSPA4 HSPA8 HSPA9 HSPD1 HSPE1 HSPH1 HTATSF1 HUWE1 IARS1 IARS2 IBA57 IDH2 IDH3A IDH3B IGF2BP1 ILF2 ILF3 IMMT IMPDH2 INCENP IPO4 IPO5 IPO7 IRS4 ITPKB IVL IVNS1ABP JUP KARS1 KAT7 KHDRBS1 KHSRP KIF11 KIF14 KIF2A KIF4A KIF5B KPNA2 KPNB1 KPRP KTN1 LAP3 LARS1 LARS2 LBR LDHA LDHB LGALS7 LIG1 LMNA LMNB1 LMNB2 LONP1 LRPPRC LRRC47 LRRC59 LTA4H LUC7L2 LUC7L3 LYPLAL1 LYZ MACROD1 MACROH2A1 MACROH2A2 MAGED1 MAGED2 MAP4 MAPRE1 MARCKS MATR3 MAZ MBD1 MCCC1 MCCC2 MCM2 MCM3 MCM4 MCM5 MCM6 MCM7 MCTS1 MDC1 MDH2 MECP2 MID1IP1 MIF MIPEP MKI67 MMAB MMUT MOCOS MORC3 MRE11 MRI1 MRPL11 MRPL24 MRPL40 MRPL44 MRPL48 MRPS15 MRPS18B MRPS2 MRPS22 MRPS23 MRPS25 MRPS27 MRPS28 MRPS31 MRPS34 MRPS35 MRPS7 MRPS9 MSH2 MSH3 MSH6 MSN MTA1 MTCH2 MTHFD1 MTHFD1L MTHFD2 MTIF3 MTPN MTREX MTX2 MUC19 MYBBP1A MYH10 MYH9 MYL6 NAA50 NACA NAF1 NAMPT NAP1L1 NARS1 NAT10 NCAPG NDUFA12 NDUFA7 NDUFAF3 NDUFB9 NDUFS1 NDUFS2 NDUFS3 NDUFV1 NDUFV2 NEB NELFB NFS1 NGDN NIPSNAP1 NIPSNAP2 NME1 NNT NOC2L NOLC1 NONO NOP56 NOP58 NOVA2 NPM1 NPM3 NRIP2 NSD2 NSMCE3 NSMCE4A NSRP1 NSUN2 NT5DC2 NUCKS1 NUCLEOLIN NUDC NUDT21 NUMA1 NUP188 NUP93 OAT OGDH OLA1 OTUB1 OTUD6B OXCT1 PA2G4 PABPC4 PABPN1 PAICS PALD1 PARP1 PC PCBP1 PCBP2 PCCA PCCB PCK2 PCLAF PCMT1 PCNA PDAP1 PDCD5 PDCD6IP PDE12 PDHA1 PDHB PDHX PDK3 PDLIM1 PDS5A PDS5B PEBP1 PES1 PFDN2 PFN1 PGAM5 PGD PGK1 PGRMC1 PHB1 PHB2 PHF6 PHF8 PHGDH PHPT1 PIN1 PIN4 PIP PITRM1 PKM PLEKHH2 PLS3 PMPCA PMPCB PNN PNPT1 POF1B POGZ POLA1 POLA2 POLD1 POLD2 POLD3 POLDIP2 POLE POLE3 POLR2E POLR2H POP4 PPA1 PPA2 PPIA PPIH PPM1E PPM1G PPP2R1A PRDX1 PRDX2 PRDX3 PRDX5 PRDX6 PRIM1 PRIM2 PRKDC PRMT1 PRMT3 PRPF19 PRPF8 PRRC2C PSIP1 PSMA1 PSMA4 PSMA6 PSMB1 PSMB4 PSMB5 PSMC1 PSMC3 PSMC4 PSMC5 PSMC6 PSMD1 PSMD10 PSMD11 PSMD12 PSMD3 PSMD6 PSMD9 PSME3 PSMG1 PSPC1 PTBP1 PTCD3 PTGES3 PTMA PTMS PUF60 PUS1 PWP2 PYCR1 PYCR2 PYGL RAB21 RACK1 RAD18 RAD21 RAD50 RAN RANBP1 RANGAP1 RARS1 RARS2 RBBP4 RBBP7 RBCK1 RBM14 RBM39 RBM8A RBMX RCC1 RCC2 RDX RFC1 RFC2 RFC3 RFC4 RFC5 RIF1 RNASEH2A RNASEH2B RNASEH2C RNF214 RNH1 RPA1 RPA2 RPL10A RPL11 RPL12 RPL13 RPL13A RPL14 RPL15 RPL17 RPL18 RPL18A RPL19 RPL21 RPL22 RPL23 RPL23A RPL24 RPL27 RPL27A RPL28 RPL29 RPL3 RPL30 RPL31 RPL34 RPL35 RPL35A RPL38 RPL4 RPL5 RPL6 RPL7 RPL7A RPL8 RPL9 RPLP1 RPLP2 RPN1 RPRD1A RPS10 RPS12 RPS13 RPS14 RPS15 RPS15A RPS16 RPS18 RPS19 RPS2 RPS20 RPS23 RPS25 RPS3 RPS3A RPS4X RPS5 RPS6 RPS7 RPS8 RPS9 RRM1 RRP12 RRP1B RSL1D1 RTCB RTRAF RTTN RUVBL1 RUVBL2 S100A14 S100A7 S100A8 S100A9 SAE1 SAMM50 SAP18 SARNP SBSN SCAF4 SCML2 SCNN1D SDHA SDHB SEC22B SEC23A SEC24B SEC24D SEC31A SERBP1 SERPINB12 SERPINB4 SET SF1 SF3A1 SF3A3 SF3B1 SF3B2 SF3B3 SFN SFPQ SHMT2 SKP1 SLC25A1 SLC25A3 SLC25A5 SLC25A6 SLC4A1AP SLIRP SLK SMARCA1 SMARCA5 SMARCAD1 SMARCC1 SMARCD1 SMC1A SMC2 SMC3 SMC4 SMCO1 SMNDC1 SND1 SNRNP200 SNRNP70 SNRPA1 SNRPB2 SNRPC SNRPD1 SNRPD2 SNRPD3 SNU13 SNW1 SOAT1 SOD2 SPAG5 SPAG7 SPRR3 SPTAN1 SRBD1 SRP14 SRP19 SRP54 SRP68 SRP72 SRP9 SRRM1 SRRM2 SRRT SRSF1 SRSF2 SRSF3 SRSF4 SRSF5 SRSF7 SRSF9 SSB SSBP1 SSRP1 STIP1 STMN2 STOML2 STRAP SUB1 SUCLA2 SUCLG1 SUCLG2 SUGT1 SUMO1 SUPT16H SUPV3L1 SYNCRIP SYNE1 TACO1 TAF15 TAGLN2 TALDO1 TARDBP TARS2 TBC1D5 TBCA TBCB TCEA1 TCHH TCOF1 TCP1 TERF2IP TFAM TFEC TGM1 TGM3 THOC2 THRAP3 THUMPD1 TIMELESS TIMM44 TIMM50 TKT TLK1 TLN1 TMA7 TMPO TNC TOMM34 TOMM70 TOP1 TOP2A TOP2B TOR1AIP1 TP53 TPI1 TPM3 TPR TPT1 TRA2A TRA2B TRAP1 TRIM24 TRIM28 TRIR TRMT10C TSEN34 TSFM TST TTLL12 TUBB TUBB3 TUBB4B TUBB6 TUFM TXLNA TXLNG TXN TXNRD2 U2AF1 U2AF2 UBA1 UBAP2 UBAP2L UBE2C UBE2I UBE2M UBL5 UBTF UBXN1 UCHL1 UFC1 UFM1 UHRF1 UNC45A UPF1 UQCRC1 UQCRC2 USP39 USP5 USP7 UTP14A VARS1 VASP VBP1 VCL VCP VDAC1 VDAC2 VDAC3 VEPH1 VIM VPS35 VRK1 VTA1 WDHD1 WDR1 WDR36 WDR43 WIZ XPNPEP3 XPO1 XPO5 XPOT XRCC1 XRCC5 XRCC6 XRN2 YARS1 YARS2 YBX1 YWHAB YWHAE YWHAG YWHAQ YWHAZ ZBTB1 ZBTB11 ZC3H11A ZC3H18 ZC3HAV1 ZMYND8 ZNF207 ZNF22 ZNF24 ZNF384 ZNF629 ZNF644 ZRANB1 ZW10 ZYX
Column: NIHMS1517596-supplement-7.xlsx-List_used_for_overlap-Cell_Reports
Caption: showed significant overlap with iPOND data from two different groups (Figures S2G and S2H; **Table S6**)

Genes (49): CHAF1A CHAF1B CHTF18 DDB1 DHX15 DHX9 DNMT1 ENO1 FEN1 G3BP1 GAPDH GPI HSP90B1 HUWE1 LDHA LMNA MCM4 MCM7 MDH2 MSH2 MSH3 MSH6 MYBBP1A OTUB1 PARP1 PCNA POLD1 POLD2 POLD3 POLE PPIA PRDX3 PRDX6 PRKDC RAD21 RFC1 RFC2 RFC3 RFC4 RFC5 RPA1 RPA2 RUVBL2 SMARCAD1 SNU13 TPI1 XRCC5 XRCC6 YBX1
Column: NIHMS1517596-supplement-7.xlsx-BioID_common-49_common_elements_in_BIOID_BioGrid_Mol_cell_and_cell_reports
Caption: showed significant overlap with iPOND data from two different groups (Figures S2G and S2H; **Table S6**)

Paper: PMC6364303 (part 1 of 6)
